Paper: PMC3570895
Source: Rummagene, which extracts columns of genes from supplementary tables. Genes are given as human symbols even where the study used another organism, and not in the table's order.

Column: fncel-07-00004.nxml--Ligand
Caption: The primary structure of ErbB**1**  ErbB molecules and their ligands and adaptors/effectorsCblSTAT3ErbinEBP1TENC1N-CorPSD95STAT5TAB2
Genes (6): AR, BTC, EGF, EPGN, NRG1, NRG2

Column: fncel-07-00004.nxml--Major_signaling_molecules
Caption: The primary structure of ErbB**1**  ErbB molecules and their ligands and adaptors/effectorsCblSTAT3ErbinEBP1TENC1N-CorPSD95STAT5TAB2
Genes (5): EPGN, EREG, NRG2, NRG3, NRG4

Column: fncel-07-00004.nxml--Unnamed_6
Caption: The primary structure of ErbB**1**  ErbB molecules and their ligands and adaptors/effectorsCblSTAT3ErbinEBP1TENC1N-CorPSD95STAT5TAB2
Genes (5): DLG4, PA2G4, STAT3, TAB2, TNS2
